Paper: PMC6052129
Gene lists read by software from the paper's tables and supplementary files (Rummagene). Names were converted to human gene symbols, whatever the organism studied; row order is not kept.

Column: Data_Sheet_7.XLSX-ALL-Gene_Set_Seed
Caption: Supplementary Data Sheets **S7**  Statistically significant subnetworks with downstream neighbors by down-regulated  Click here for additional data file
Genes (82): ACTB ADAM10 ADRB2 AKAP1 ALCAM ALDOC AMER1 ANGPT1 APC AQP3 ART1 ATP8A2 BDNF CASR CLDN4 CLEC1B DDX3X DKK4 DSG3 EBF2 EDN1 EDNRA ENPP2 ESRRA FAP FEZF2 FGF1 FGF19 FOXQ1 FZD1 FZD6 FZD8 GNL3 GNL3L GSK3B HMMR IL11 IL15RA IL33 KIT LHX6 LPA MAML1 MFAP5 MGAT3 MTOR MUC2 MUC4 NCSTN NEU1 NMU NOTCH4 NRG1 P2RX7 PAK1 PCLAF PIWIL1 PLAG1 POMGNT1 PTGER4 PTPRD RBM3 RHAG ROR1 RORC SFRP4 SGK1 SLFN12 SOD2 SPARC SRF STK11 TCF3 TNFRSF1A TNIK TNNT2 TRIM33 TRPC5 TWIST1 USP6 VLDLR WNT3A

Column: Data_Sheet_1.CSV--11-Sep
Caption: Supplementary Data Sheet **S1**  Common genes among three different datasets  Click here for additional data file
Genes (2499): A2M AADAT AAMP AASDHPPT AATF ABCA1 ABCB8 ABCC5 ABCE1 ABCG2 ABHD10 ABHD11 ABHD16A ABHD17B ABHD2 ABHD5 ABHD8 ABI3 ABR ABT1 ABTB1 ACADM ACADS ACADVL ACAT1 ACAT2 ACE2 ACHE ACLY ACO1 ACO2 ACOT9 ACP1 ACP6 ACSL5 ACSL6 ACTA1 ACTB ACTG1 ACTG2 ACTL6A ACTN1 ACTR1A ACTR1B ACTR2 ACTR3 ACVR2B ACY1 ACYP1 ADA ADAM2 ADAMTS4 ADAMTS8 ADAMTSL4 ADAR ADCY6 ADD3 ADGRG5 ADIPOR1 ADNP ADPRS ADRB2 ADSL ADSS2 AEBP1 AFF1 AFTPH AGER AGO3 AGT AGTRAP AHCY AHCYL1 AHSA1 AHSP AIF1 AIG1 AIP AK1 AK2 AKAP13 AKAP3 AKAP8L AKIRIN1 AKR1A1 AKR1B1 AKR7A2 AKT1 AKTIP ALAS1 ALAS2 ALB ALDH1L1 ALDH2 ALDH3B1 ALDH7A1 ALDH9A1 ALDOA ALDOC ALG2 ALG3 ALG5 ALKBH3 ALKBH4 ALKBH7 ALKBH8 ALOX15B ALPI ALPL AMBP AMD1 AMER2 AMOTL2 AMT AMZ2 ANGPTL2 ANK1 ANK3 ANKIB1 ANKRA2 ANKRD1 ANKRD22 ANKRD46 ANP32B ANPEP ANXA11 ANXA2 ANXA4 ANXA8 AOX1 AP1S1 AP2M1 AP3B1 AP3D1 APBA3 APBB1 APBB1IP APEH APEX1 APLP1 APOA4 APOB APOC2 APOD APOH APOM APOOL APP APTX AQR ARF1 ARF4 ARFGAP1 ARFGAP2 ARFIP1 ARFRP1 ARG2 ARHGAP24 ARHGAP29 ARHGDIA ARHGDIB ARHGEF25 ARID4B ARID5A ARIH2 ARL10 ARL2 ARL2BP ARL3 ARL5A ARL6IP1 ARL6IP4 ARL8A ARMC1 ARMC8 ARMCX1 ARPC1A ARPC1B ARPC5 ARPC5L ARRB1 ARRB2 ARSI ART4 ART5 ARV1 ASAH1 ASB14 ASB15 ASB2 ASB6 ASGR1 ASGR2 ASMTL ASNS ASNSD1 ASRGL1 ASS1 ATF1 ATF4 ATF6B ATG12 ATG2A ATIC ATP1A1 ATP1B3 ATP2C1 ATP2C2 ATP5F1A ATP5F1B ATP5F1C ATP5F1D ATP5F1E ATP5IF1 ATP5MC1 ATP5MC2 ATP5MC3 ATP5ME ATP5MG ATP5PD ATP5PO ATP6V0C ATP6V0D2 ATP6V1A ATP6V1D ATP6V1E1 ATP6V1H ATXN10 ATXN2 AUP1 AVPI1 B3GAT1 B3GAT3 B3GNT5 B4GALT1 B4GALT2 B4GALT3 BAD BAG1 BAG2 BAG3 BAG4 BAG6 BAIAP2 BANF1 BASP1 BAX BAZ1A BAZ2A BBS2 BCAP31 BCAR1 BCAR3 BCAT2 BCKDHA BCKDK BCL10 BCL2L1 BCL2L2 BCL6 BCL7B BCS1L BDH1 BGLAP BICD2 BIN1 BIN3 BLVRB BMI1 BMP15 BMP4 BMP5 BNIP1 BNIP3 BOLA3 BOP1 BPI BPIFA1 BPNT1 BRD2 BRF2 BRIX1 BRWD1 BSDC1 BTAF1 BTBD6 BTF3 BTG1 BTG3 BTRC BUB3 BUD23 BYSL BZW2 C1D C1QA C1QB C1QBP C1QC C1QTNF3 C1QTNF5 C1R C1S C2 C3 C4A C5 CACNA1G CACNA1H CACNG8 CALD1 CALM1 CALM2 CALR CAMK2B CAMK2D CAMK2G CAMK2N1 CAMLG CAPG CAPN2 CAPNS1 CAPSL CAPZA1 CAPZA2 CAPZB CARF CARHSP1 CASP3 CASP6 CASQ2 CAST CATSPER2 CAV1 CAV3 CAVIN1 CAVIN3 CBX3 CBX8 CCAR1 CCDC102A CCDC117 CCDC22 CCDC25 CCDC47 CCDC71 CCDC82 CCDC88C CCDC97 CCL2 CCL5 CCN2 CCNA2 CCNB1 CCNC CCND3 CCNE2 CCNH CCNL2 CCR1 CCR8 CCT2 CCT3 CCT4 CCT5 CCT6A CCT8 CD14 CD151 CD164 CD2 CD200 CD2AP CD2BP2 CD36 CD37 CD3G CD4 CD44 CD48 CD55 CD63 CD68 CD81 CD9 CDC26 CDC42 CDC42BPG CDC42EP2 CDC42SE2 CDC50A CDC5L CDC73 CDH1 CDH13 CDH2 CDH22 CDK10 CDK2 CDK20 CDK2AP2 CDK4 CDK5R1 CDKN2C CDKN2D CDR2 CDR2L CEACAM1 CEBPA CEBPB CENPM CEP95 CES2 CETN2 CFDP1 CFL1 CFLAR CGN CHCHD3 CHCHD6 CHD2 CHD4 CHIC2 CHID1 CHRNA3 CHRNB1 CHST1 CHSY1 CHUK CIAPIN1 CIDEA CIITA CIRBP CISD1 CITED1 CITED2 CKM CLCN1 CLCN2 CLCN5 CLCN7 CLDN1 CLDN3 CLIC1 CLIP1 CLK3 CLN3 CLPB CLPP CLPTM1 CLSTN1 CLSTN3 CLTA CLU CNBP CNDP2 CNIH1 CNIH4 CNN1 CNOT3 CNOT7 CNP COG7 COIL COL11A2 COL12A1 COL1A1 COL3A1 COL4A1 COL6A1 COL6A2 COL6A3 COL8A1 COLGALT1 COMMD3 COMMD4 COMMD5 COMMD7 COMMD8 COMP COMT COPE COPG1 COPS4 COPS6 COPS7A COPZ1 COQ2 COQ3 COQ6 COQ7 COQ8A COQ9 CORO1B CORO7 COTL1 COX16 COX17 COX5A COX6A2 COX7A2 COXFA4 CPD CPNE3 CPSF1 CPSF2 CPSF3 CPSF6 CPT2 CRABP2 CRAT CREB3L1 CREB3L2 CREM CRIP2 CRIPT CRTAC1 CRYAA CRYAB CRYBA1 CRYBA2 CRYBA4 CRYBB1 CRYBB2 CRYBB3 CRYGB CRYGC CRYL1 CRYM CS CSF1 CSF1R CSN2 CSNK1A1 CSNK1G3 CSNK2A1 CSPG5 CSRP2 CST3 CST6 CSTF1 CTBP1 CTBP2 CTNNA1 CTNNB1 CTNNBIP1 CTNNBL1 CTPS1 CTSA CTSB CTSC CTSD CTSH CTSK CTSS CTSZ CTTNBP2NL CUTA CUTC CWC25 CXCL12 CXCL14 CXCL3 CXCR4 CXCR6 CXXC1 CXXC5 CYB5B CYBA CYBB CYGB CYP11A1 CYP20A1 CYP2E1 DAAM1 DAD1 DAG1 DAXX DAZAP2 DBN1 DBP DCAF6 DCAKD DCC DCDC2 DCLK1 DCN DCPS DCT DCTN5 DDIT3 DDR1 DDX1 DDX17 DDX39A DDX47 DDX5 DDX50 DDX56 DEGS1 DERL1 DERL3 DES DFFA DGAT2 DHCR24 DHDDS DHPS DHRS1 DHX30 DHX40 DIABLO DIAPH1 DLC1 DLD DLX5 DMAP1 DNAJA1 DNAJA2 DNAJB1 DNAJB12 DNAJB6 DNAJC11 DNAJC13 DNAJC14 DNASE1L1 DNMT1 DNMT3A DNPEP DOCK6 DPH2 DPH5 DPM2 DPP3 DPP4 DPP7 DPT DPYSL3 DPYSL5 DR1 DRAP1 DRC2 DRG1 DSC2 DSN1 DSP DSTN DSTYK DTNB DTNBP1 DTX2 DUSP12 DUSP14 DUSP3 DUSP6 DUT DVL3 DYNLL1 DYNLRB1 DYNLT1 DYNLT2B DYSF E2F1 E2F6 EAF2 EBP EBPL ECE1 ECE2 ECI2 ECSIT EDEM3 EDF1 EDN1 EED EEF1A1 EEF1B2 EEF1D EEF1E1 EEF2 EFHD2 EFNA1 EFNA4 EFNB1 EGR4 EHF EHMT2 EIF1 EIF2B2 EIF2S1 EIF3G EIF3H EIF3I EIF4A1 EIF4A2 EIF4A3 EIF4B EIF5A ELAC1 ELAVL1 ELF1 ELF2 ELMO1 ELN ELOF1 ELOVL5 EMC3 EMC6 EMCN EMD EME1 EMID1 EMP3 ENDOG ENG ENO1 ENPEP ENPP3 ENSA ENTPD1 ENY2 EP300 EPAS1 EPCAM EPHB6 EPHX2 EPN2 EPN3 EPOR EPS8L2 ERCC5 ERCC8 ERI1 ERRFI1 ESAM ESR1 ETFB ETHE1 ETV1 ETV4 EWSR1 EXO5 EXOC2 EXOC3 EXOC7 EXOSC5 EXOSC8 EXOSC9 EXT1 F9 FABP1 FABP3 FABP4 FADD FADS2 FAM107B FAM13A FAM234A FAM3A FARS2 FASN FAT1 FBL FBLN1 FBLN5 FBN1 FBP2 FBXL12 FBXL2 FBXL5 FBXO17 FBXO28 FBXO32 FBXO9 FBXW9 FCAR FCER1G FCGR3A FCGRT FCSK FDPS FDXR FGD1 FGD2 FGD3 FGD5 FGF1 FGF10 FGF8 FGFR1 FGFR4 FGL1 FGL2 FHIP1B FHL3 FIS1 FIZ1 FKBP11 FKBP14 FKBP3 FKBP4 FKBP5 FLCN FLI1 FLII FLNA FLOT2 FMOD FNTA FNTB FOLR1 FOLR2 FOS FOSL2 FOXA3 FPGS FRZB FST FTH1 FTL FURIN FUS FUT8 FXYD2 FXYD6 FZD1 FZD3 G6PD GAA GAB1 GABARAPL1 GABARAPL2 GADD45A GADD45G GAK GALC GALE GALNT1 GALT GAMT GAP43 GAPDH GAPVD1 GAR1 GAS2 GAS6 GAS7 GATA3 GATAD2A GATD1 GCLC GCLM GCM1 GCNT2 GCSH GDAP1L1 GDI1 GDI2 GFUS GGA1 GGPS1 GGTA1 GHDC GHITM GIPC1 GIPR GIT1 GJA5 GJB3 GJB6 GKAP1 GLB1 GLO1 GLRX2 GLT8D1 GLTP GLUL GMFG GNA11 GNAI1 GNAI3 GNAO1 GNAT1 GNB2 GNG11 GNL1 GNL2 GNMT GNPAT GOLGA2 GOSR1 GOT1 GOT2 GP2 GPAA1 GPBP1 GPD1 GPI GPM6B GPNMB GPR68 GPRASP1 GPX1 GPX3 GRAMD1A GRAMD1C GRAMD2B GRB10 GRIA4 GRK2 GRPEL1 GRTP1 GSK3A GSK3B GSS GSTA2 GSTA4 GSTK1 GSTM1 GSTO1 GSTP1 GSTT1 GTF2H5 GTF2I GTPBP4 GUK1 GZMB H2AJ H2AX H2AZ1 H3-3B HADH HADHA HADHB HAND1 HAT1 HBP1 HBS1L HDAC10 HDAC2 HDAC3 HDAC5 HDHD2 HDHD3 HDHD5 HERC1 HERC6 HES1 HES5 HEXIM1 HEXIM2 HEYL HGF HGS HIBCH HINT1 HIVEP1 HMBS HMGA1 HMGB2 HMGCL HMGN3 HMOX1 HNRNPA1 HNRNPD HNRNPL HNRNPM HNRNPUL1 HOOK2 HOOK3 HOXA4 HOXA9 HOXB7 HOXC6 HPD HPN HPRT1 HPSE HS1BP3 HS2ST1 HS3ST6 HSD11B1 HSD11B2 HSD17B1 HSD17B10 HSD17B11 HSD17B12 HSD17B2 HSD17B7 HSD3B1 HSF1 HSPA14 HSPA8 HSPB1 HSPB3 HSPB8 HSPBAP1 HSPD1 HSPH1 HTRA1 HUS1 HUWE1 HYAL1 IARS2 ICA1 ICAM1 ID1 ID2 IDH2 IDH3B IDH3G IER2 IFI30 IFNGR2 IFRD2 IFT122 IFT20 IFT57 IFT88 IGF1 IGF1R IGF2R IGFBP1 IGFBP2 IGFBP4 IGFBP6 IGSF9 IK IL10RB IL16 IL17RC IL18 IL18RAP IL22RA2 IL6 ILF2 ILF3 IMMT IMP3 IMPA1 IMPDH1 IMPDH2 ING2 ING4 INSL3 INTS11 INTS12 INTS5 IPO13 IPO5 IQCB1 IQGAP1 IRF2 IRF2BP1 IRF3 IRF7 IRF9 IRX1 IRX2 IRX3 ISG20L2 ITGAM ITGB1 ITGB1BP1 ITGB3BP ITGB5 ITIH4 IVD IVNS1ABP JAGN1 JAK1 JAKMIP2 JCHAIN JSRP1 JUN JUP KANK4 KAT8 KCNA7 KCNJ8 KCNK1 KCNMA1 KCNN2 KCNN4 KCTD11 KCTD13 KCTD5 KDELR1 KDELR2 KDM5B KDM6A KDM8 KDR KEAP1 KGD4 KHDRBS1 KHK KIF20A KIF3B KIF3C KIF5A KIF5B KLC4 KLF6 KLHDC2 KLHDC3 KLHL13 KLHL22 KLHL24 KLHL41 KLK14 KLRD1 KMT5B KPNA2 KRT17 KRT18 KRT19 KRT5 KRT8 KRTDAP KYNU L3MBTL2 LALBA LAMA2 LAMA4 LAMC1 LAMP2 LAMTOR5 LAPTM4A LAPTM4B LAPTM5 LARP7 LARS1 LARS2 LAS1L LASP1 LAT LAT2 LDB1 LDB2 LDB3 LDHA LDLRAP1 LECT2 LENG1 LEO1 LGALS1 LGALS9 LGMN LGTN LHFPL1 LIG3 LIMA1 LIMD2 LIMK2 LIMS1 LIN7B LIPA LIPC LIPE LIX1L LMAN1 LMBRD1 LMF2 LMNA LMO4 LMO7 LMOD2 LONP1 LONP2 LOXL2 LOXL3 LPL LRP10 LRP4 LRPAP1 LRRC17 LRRC28 LRRC51 LRRN2 LSG1 LSM14A LSM4 LSM8 LSS LTA LTA4H LTBP1 LTBR LTF LTV1 LUC7L3 LUM LUZP1 LY6G6C LY96 LYPLA1 LZTFL1 M6PR MACROD1 MACROH2A1 MAF MAF1 MAL MAN2B1 MANBA MAOB MAP1B MAP2 MAP2K6 MAP3K12 MAPK1 MAPK13 MAPK3 MAPK6 MAPK8IP1 MAPK9 MAT2A MATN2 MATN3 MATN4 MATR3 MAVS MAX MB MBD1 MBD2 MBD4 MBNL2 MBNL3 MBP MCAM MCEE MCFD2 MCM5 MCM6 MCOLN1 MCUB MDH1 MDH2 MDM2 MDP1 MED21 MED28 MED29 MED4 MED6 MESD METAP1 METAP1D METAP2 METTL9 MEX3C MFAP2 MFAP3 MFAP4 MFN1 MGAT1 MGAT4B MGLL MGST3 MIA MICU1 MID1IP1 MIER1 MIF MIPEP MIX23 MKNK1 MKRN1 MLF2 MLLT6 MMACHC MMD MME MMGT1 MMP13 MMP14 MMP7 MMUT MOCS2 MOGAT1 MON1A MORF4L2 MOSPD1 MOV10 MPC1 MPEG1 MPST MPZL1 MREG MRGPRF MRM1 MRPL10 MRPL16 MRPL18 MRPL19 MRPL2 MRPL20 MRPL21 MRPL3 MRPL30 MRPL32 MRPL35 MRPL37 MRPL4 MRPL42 MRPL45 MRPL48 MRPL55 MRPL9 MRPS12 MRPS17 MRPS18B MRPS26 MRPS28 MRPS34 MRPS35 MRTO4 MS4A7 MSH2 MSN MSR1 MST1 MSX1 MTA2 MTCH1 MTCH2 MTDH MTF2 MTFR1 MTMR9 MTSS2 MTX1 MUC1 MUS81 MUTYH MX1 MX2 MXD3 MXD4 MYBPC1 MYH6 MYH9 MYL1 MYL2 MYL3 MYL9 MYLK MYO10 MYO1C MYOM2 MYOZ1 NAAA NAB2 NABP2 NACA NADSYN1 NAGK NAP1L1 NAP1L5 NAPA NARS1 NCAM1 NCAPG2 NCAPH2 NCF2 NCF4 NCR3 NCS1 NDFIP1 NDN NDOR1 NDP NDRG2 NDST2 NDUFA1 NDUFA2 NDUFA5 NDUFA7 NDUFA8 NDUFAB1 NDUFB2 NDUFB3 NDUFB5 NDUFB6 NDUFB7 NDUFB8 NDUFB9 NDUFC2 NDUFS1 NDUFS3 NDUFS4 NDUFS5 NDUFS7 NDUFS8 NDUFV1 NDUFV2 NDUFV3 NECAP1 NECAP2 NECTIN2 NECTIN4 NEDD1 NEDD4 NEDD8 NET1 NF1 NFATC4 NFE2L1 NFIA NFIC NFKBIA NFKBIL1 NFYB NFYC NGDN NGRN NHERF1 NHERF2 NHLH2 NHLRC1 NID1 NIFK NIPA2 NKIRAS2 NKRF NLE1 NLN NME1 NME3 NMRAL1 NMT1 NNT NOCT NOL9 NONO NOP53 NOS3 NOTCH1 NOTCH4 NPC2 NPM1 NPPA NPR2 NPRL2 NPY NQO1 NR1H2 NR2C2 NR2F1 NR2F2 NR2F6 NR3C2 NR4A1 NRBF2 NRBP2 NRDC NRF1 NRM NRN1 NRP1 NSF NSMCE4A NT5C3A NT5E NTHL1 NTRK2 NUBP2 NUCB1 NUCKS1 NUCLEOLIN NUDCD2 NUDT12 NUDT14 NUDT16 NUDT16L1 NUDT2 NUMA1 NUP160 NUP85 NUP88 NXF1 OASL OAT OAZ1 ODC1 OGN OGT OIT3 OLFML3 OMD OPTN ORAI1 ORC4 OSBPL2 OSGEP OSTF1 OTC OTUB1 OTUD1 OXA1L P2RX5 P2RY2 P4HA1 P4HA2 P4HA3 P4HB PA2G4 PABPC1 PAFAH1B1 PAFAH1B2 PAIP1 PAK1IP1 PAK4 PALMD PAM PAM16 PAN2 PAQR3 PARK7 PARP16 PARP6 PARVA PARVG PAWR PAX6 PAXIP1 PBXIP1 PCBP4 PCGF1 PCK2 PCNP PCP4 PCP4L1 PCTP PCYOX1 PCYT2 PDCD2 PDCD6 PDCL PDE1B PDE5A PDE6D PDE9A PDGFB PDGFRL PDHB PDIA3 PDIA5 PDIA6 PDK4 PDLIM1 PDLIM3 PDLIM7 PDPN PDRG1 PDS5A PDXP PDZK1 PDZK1IP1 PECAM1 PEMT PER1 PERP PEX5 PFDN1 PFDN5 PFKM PGGT1B PGK1 PGM3 PGPEP1 PGR PGRMC1 PHB1 PHC2 PHF5A PHKG2 PHLDA1 PHYH PI4KB PIAS1 PIAS3 PIGC PIGK PIGR PIGS PIGT PIK3R1 PIM1 PIP4P1 PIP5K1A PITPNA PITPNB PITPNM2 PKIG PKN1 PLA2G1B PLA2G4B PLA2G7 PLA2R1 PLAGL1 PLAT PLAU PLAUR PLCB4 PLD1 PLD2 PLD3 PLEKHA5 PLEKHO1 PLK2 PLK3 PLK4 PLN PLOD3 PLP2 PLPBP PLPP2 PLS1 PLS3 PLSCR2 PLVAP PLXNA2 PMM2 PMPCA PNISR PNKP PNN PNPLA2 PNPLA6 PNRC2 POC1A POFUT2 POLA2 POLB POLDIP3 POLE3 POLM POLR1C POLR1F POLR2F POLR2I POLR3C POLR3D POLR3F POLR3H POLR3K POMC POMGNT1 POMT1 PON2 POP4 POP5 POR POSTN POU2F1 PPAN PPAT PPCDC PPFIA1 PPIA PPIB PPIL1 PPL PPM1G PPM1K PPME1 PPOX PPP1CA PPP1R2 PPP1R3C PPP1R7 PPP1R8 PPP2CA PPP2R1A PPP2R2B PPP2R5B PPP3CA PPP4R1 PPP4R2 PPP5C PPT2 PPWD1 PQBP1 PRAF2 PRC1 PRDM4 PRDM6 PRDX1 PRDX2 PRDX3 PRDX5 PRDX6 PRELID1 PREP PRF1 PRICKLE1 PRKACA PRKACB PRKAR1A PRKCD PRKCG PRKCSH PRKCZ PRKRA PRMT1 PRMT6 PRMT7 PRNP PRODH PROS1 PRPF18 PRPF3 PRPF8 PRPS1L1 PRR12 PRSS22 PRSS36 PSAP PSEN1 PSEN2 PSIP1 PSMA1 PSMA3 PSMA4 PSMA6 PSMA7 PSMB1 PSMB10 PSMB2 PSMB4 PSMB5 PSMB6 PSMB8 PSMC1 PSMC2 PSMC3 PSMC3IP PSMC4 PSMD1 PSMD12 PSMD13 PSMD2 PSMD6 PSMD7 PSME1 PSME2 PSME3IP1 PSMG2 PSPC1 PSPH PTBP1 PTBP3 PTCD3 PTDSS1 PTEN PTGDS PTGER4 PTGES PTGES2 PTGIS PTGS1 PTGS2 PTHLH PTMA PTMS PTPA PTPMT1 PTPN12 PTPN13 PTPN2 PTPN23 PTPN6 PTPRE PXMP2 PYCR2 PYCR3 PYGB PYGL QDPR QPCTL QPRT QRSL1 QTRT1 RAB11A RAB13 RAB18 RAB1B RAB24 RAB25 RAB2A RAB33A RAB8A RAB8B RABAC1 RABEPK RABGAP1L RABGEF1 RABGGTA RABL3 RAC1 RAC2 RACK1 RAD17 RAD23A RAD23B RAD51AP1 RAD51D RAD52 RAI2 RALB RALY RANBP2 RANBP3 RAP1A RAP1B RAP1GDS1 RAP2A RARRES2 RASA1 RASGEF1A RASGRP2 RASGRP3 RASL10B RASL11B RAVER1 RBBP7 RBFOX2 RBM15B RBM22 RBM4 RBMS1 RBMS2 RBP4 RCN1 RCVRN RDH10 RDH13 RDX REEP5 REEP6 RETREG2 RFC4 RFK RFX5 RGN RGR RGS10 RGS16 RGS3 RHBDD2 RHBDF1 RHEB RHOA RHOB RIBC1 RIDA RING1 RIOK3 RIOX2 RIPK1 RIPK2 RMND5A RNF10 RNF126 RNF138 RNF141 RNF25 RNF34 RNH1 RNPC3 ROR2 RPA1 RPAIN RPAP2 RPE RPH3AL RPIA RPL10 RPL10A RPL10L RPL11 RPL13 RPL14 RPL15 RPL18 RPL18A RPL22 RPL22L1 RPL23 RPL23A RPL24 RPL26L1 RPL27 RPL27A RPL3 RPL30 RPL31 RPL32 RPL34 RPL35A RPL36 RPL4 RPL5 RPL7 RPL7A RPL8 RPL9 RPLP1 RPLP2 RPN2 RPS12 RPS13 RPS14 RPS15 RPS15A RPS18 RPS19 RPS20 RPS24 RPS25 RPS27 RPS27A RPS28 RPS3 RPS3A RPS4X RPS5 RPS6 RPS6KA5 RPS6KB1 RPS7 RPS8 RPS9 RPSA RPUSD3 RPUSD4 RRAD RRAGA RRAGB RRAS RRP8 RRS1 RSU1 RTN1 RTN2 RTN3 RTN4 RTN4IP1 RTP4 RUSC1 RUVBL1 RWDD1 RWDD4 RXRB RXYLT1 S100A10 S100A14 S100A16 S100A4 S100A7A SAE1 SAFB SAMD14 SAMM50 SART3 SBDS SCAF1 SCAMP1 SCAMP3 SCAND1 SCARA5 SCARB1 SCARB2 SCCPDH SCD SCG5 SCNM1 SCNN1A SCP2 SCPEP1 SCRN2 SCYL2 SDAD1 SDC2 SDF2L1 SDHA SDHB SEC14L2 SEC23B SEC23IP SEC31A SEC61A1 SELENBP1 SELENOS SELP SEMA6A SERBP1 SERGEF SERINC3 SERPINA1 SERPINA5 SERPINA7 SERPINE1 SERPINE2 SERPINF1 SERPINF2 SERPING1 SERTAD1 SETD6 SF1 SF3A3 SF3B2 SF3B3 SF3B5 SFMBT1 SFPQ SFT2D2 SFXN4 SGCE SGSM1 SGSM3 SGTA SH3BGRL SH3BP4 SH3BP5L SH3GLB1 SH3GLB2 SH3KBP1 SHARPIN SHC1 SHMT2 SHQ1 SIGMAR1 SIL1 SIM2 SIRT3 SIRT5 SIRT7 SKIC8 SKP1 SLC10A1 SLC11A1 SLC12A2 SLC13A2 SLC13A3 SLC14A1 SLC16A7 SLC19A2 SLC1A2 SLC1A3 SLC1A4 SLC22A5 SLC25A1 SLC25A11 SLC25A15 SLC25A16 SLC25A17 SLC25A25 SLC25A29 SLC25A44 SLC25A5 SLC25A6 SLC26A11 SLC26A2 SLC27A1 SLC28A3 SLC29A1 SLC29A3 SLC2A10 SLC2A4 SLC30A2 SLC30A3 SLC34A1 SLC35A1 SLC35A2 SLC35F1 SLC35F5 SLC35H1 SLC37A3 SLC37A4 SLC38A12 SLC38A2 SLC38A5 SLC39A10 SLC39A11 SLC39A7 SLC39A8 SLC3A2 SLC40A1 SLC41A1 SLC41A3 SLC45A1 SLC46A3 SLC4A2 SLC5A6 SLC6A14 SLC7A10 SLC7A5 SLC7A7 SLCO1C1 SLCO2B1 SMAD1 SMAD4 SMARCAL1 SMARCB1 SMC1A SMC4 SMN1 SMPD1 SMPD2 SMPX SMS SMTN SMU1 SMUG1 SNAI2 SNCG SNF8 SNRPA SNRPB SNRPB2 SNRPC SNRPD1 SNRPN SNW1 SNX1 SNX12 SNX17 SNX2 SNX22 SNX3 SOCS5 SOD1 SOD2 SORBS1 SORD SOSTDC1 SOX2 SP1 SPAG7 SPARC SPARCL1 SPINT1 SPINT2 SPN SPNS1 SPP1 SPRY1 SPRY3 SPSB3 SPTLC1 SRA1 SREBF1 SREK1IP1 SRM SRPX SRR SRSF2 SSBP2 SSBP3 SSR2 SST SSX2IP ST13 ST14 ST3GAL4 ST7 STARD10 STARD3 STEAP4 STIP1 STK16 STK25 STK3 STMN1 STRBP STRIP1 STRN3 STX1A STX4 STX8 STXBP1 STXBP2 STXBP5 SUB1 SUCLG2 SUGT1 SULT1A1 SUMF2 SUMO1 SUPT4H1 SURF4 SUSD2 SVBP SVIL SVOP SYK SYN1 SYNGR1 SYNGR2 SYNJ1 SYNJ2BP SYNM SYT11 SYT17 SYTL1 TADA3 TAF15 TAF7 TAF9 TAGLN TAGLN2 TALDO1 TANK TAP2 TARDBP TAT TAX1BP1 TBC1D1 TBC1D20 TBC1D7 TBCA TBCC TBPL1 TCEA1 TCEA2 TCF25 TCF3 TCN2 TCTA TECPR2 TEK TENT2 TERF1 TEX10 TEX261 TEX264 TFAM TFB1M TFB2M TFE3 TGFB1I1 TGFBI TGFBR1 TGM1 TGM2 THAP11 THAP3 THAP4 THBS2 THOC3 THOC5 THOC7 THRAP3 THRSP THSD1 THTPA TICAM2 TIMELESS TIMM22 TIMM50 TIMM8B TIMM9 TIMP2 TIMP3 TINAGL1 TINF2 TIPE1 TKFC TKT TM2D2 TM7SF2 TMA7 TMBIM6 TMCC2 TMCC3 TMED1 TMED2 TMED9 TMEM109 TMEM165 TMEM175 TMEM208 TMEM33 TMEM39A TMEM43 TMEM50B TMEM59 TMEM60 TMEM86A TMEM97 TMEM9B TMSB4X TMX2 TNFAIP6 TNFRSF1B TNIP1 TNNC1 TNNC2 TNNI2 TNNT1 TNNT2 TNNT3 TNPO2 TNS1 TOB1 TOMM22 TOMM70 TOP3B TP53 TP53BP1 TP53INP1 TPD52 TPI1 TPM1 TPM2 TPM3 TPP1 TPR TPRKB TPST1 TPT1 TRA2B TRAF3IP3 TRAF4 TRAF6 TRAPPC5 TRAPPC6A TREX1 TRIM24 TRIM28 TRIM29 TRIM59 TRIP4 TRMT10C TRMT13 TRMU TRPC4 TSC22D1 TSC22D3 TSEN34 TSLIG1 TSPAN1 TSPAN12 TSPAN33 TSPAN6 TTC23 TTC3 TTC5 TTPA TTR TTYH1 TUFT1 TXN TXNIP TXNL4B TXNRD1 TYROBP TYW2 UAP1 UBA1 UBA52 UBE2A UBE2D1 UBE2E3 UBE2F UBE2J2 UBE2L3 UBE2V1 UBE2V2 UBE3A UBE4B UBFD1 UBL5 UBL7 UBTD1 UBXN4 UBXN6 UCHL1 UCP2 UFC1 UFD1 UFM1 UGDH UGP2 UGT2A1 UHRF1 UMPS UNC13B UNC50 UPK1B UQCR11 UQCRC1 UQCRC2 UQCRFS1 UROS USP1 USP11 USP12 USP14 USP18 USP2 USP21 USP44 USP5 UXT VAMP4 VAMP8 VAPB VARS1 VASP VCAM1 VCL VCP VDAC1 VDAC2 VDAC3 VEGFA VEGFB VIL1 VMA12 VNN1 VPS13D VPS16 VPS25 VPS26A VPS26B VPS26C VPS29 VPS33B VPS35 VPS4A VSIG4 VTA1 VTN VWA1 VWF WARS2 WASL WBP11 WBP4 WDR12 WDR18 WDR24 WDR27 WDR33 WDR45B WDR48 WDR5 WDR55 WDR74 WFS1 WIPI1 WLS WRAP53 WRNIP1 WSB2 WTAP XDH XPA XPNPEP1 XPO6 XPO7 XRCC1 XYLT2 YARS1 YBX1 YBX3 YIPF5 YTHDF2 YWHAH YY1 ZC3HC1 ZCCHC4 ZDHHC3 ZDHHC4 ZEB2 ZFHX4 ZFP36 ZFP36L1 ZFYVE19 ZGPAT ZHX2 ZMYND11 ZNF286A ZNF574 ZNF622 ZNF652 ZNF691 ZNF692 ZNF746 ZNHIT1 ZP3 ZPR1 ZW10 ZYX

Column: Data_Sheet_10.XLSX-ALL-Gene_Set_Seed
Caption: **S10**  Statistically significant subnetworks with upstream neighbors by up-regulated  Click here for additional data file
Genes (98): AKT1 ALB ALDOB APOBEC1 APOL1 APP AR ASIC2 AURKA BAG5 BET1L CAPZA1 CDK4 CEP55 CFL1 CFTR CIT COL6A1 CPSF6 CS CSTB CXCL12 CXCL8 DNAJC14 DNAJC15 EIF2AK1 EIF2AK2 ENO1 EXT1 FAU GDPD5 GOSR1 GPSM3 HIF1A HSPA5 ICAM1 IPO7 ISCU ISL2 ITK KIF5A LPP LRRC4 MAK MANF MAP3K5 MAP4 MAPK14 MARCO MCF2 MTOR NFKBIA NMT1 NQO2 NUP153 PARP1 PEG3 PRDX1 PRDX2 PRDX4 PRDX5 PRDX6 RCVRN RELA RGS9 RHO SELENOK SIGLEC14 SIGLEC5 SLC38A1 SNAP25 SOD1 SSB STATH STMN4 STX12 STX3 STXBP3 SUN2 TBCB TCN1 TCP1 TF TLR3 TLR4 TNF TNPO3 TOMM70 TRIM5 TTL TUB UBA52 UBL4A UBR5 VAMP2 VAMP4 ZFP41 ZPR1

Column: Data_Sheet_8.XLSX-ALL-Gene_Set_Seed
Caption: **S8**  Statistically significant subnetworks with downstream neighbors by up-regulated  Click here for additional data file
Genes (89): ACE ANKHD1 APOE ARPP19 BBC3 BET1L CCT2 CDC23 CDK10 CDK2 CDK5 CHMP2B CNTRL CPSF6 CRYAB CSF1 CXCL12 DNAJA1 DNAJA2 DNAJB11 DNAJB12 DNAJB2 DNAJC14 DNAJC24 DNAJC6 DNAJC9 DOCK7 DYNLL1 ELP2 ERBB2 F2 FGFBP1 GALE GRPEL1 HIKESHI HSPA1A HSPA5 HSPB7 HSPBP1 HTN3 IRF6 KIF12 LMLN LRP1 MACF1 MAP4 MAPK11 MAPK9 METTL21A MT-CYB MYC NPPA PIN1 PIWIL1 PPIA PPID PPIL1 PRKCI RAB21 RBMS3 RCAN2 RCVRN RPL31 RPLP2 RSL1D1 SBF2 SGTB SIN3B SNAP29 STMN1 STMN2 STMN3 STMN4 STXBP2 SUN2 SYNJ1 SYP TCF24 TENM1 TKT TNPO3 TP53 TREX1 TST TTL TXN VEZF1 VPS13A ZDHHC15

Column: Data_Sheet_9.XLSX-ALL-Gene_Set_Seed
Caption: Supplementary Data Sheets **S9**  Statistically significant subnetworks with upstream neighbors by down-regulated  Click here for additional data file
Genes (90): ABCC2 ACD ACOX1 ADAMTS4 ADAMTS5 ALCAM ANAPC15 ASCL2 ATOH1 BMI1 BSG CD14 CD24 CDHR5 CNMD DCHS1 DCHS2 DGAT2 DLK1 DLL1 DNMT1 EIF3K EPB41L4A ERAS FBXW7 FEZF1 FGF1 FIBIN HAND2 HMGA2 HYCC1 IL1R2 IL7R ISCA1 ITGA4 KLF2 KRT10 KRT75 L1CAM LATS1 LRPAP1 MIEF2 MUC5AC NBPF1 NEUROD4 NEUROG1 NEUROG2 NEUROG3 NOS2 NOTCH2 NOTUM NRG1 OTX2 PAX5 PDCD4 PLAU PLEKHA5 PLIN1 PROX1 PXN RAG2 RAPSN RNF43 ROBO2 SALL4 SCARA5 SELL SMAD1 SMAD5 SMAD9 SNAI2 SOCS3 SOD2 SOX10 SPINK4 SPRR2B STMN2 TCF3 TPBGL TPM1 TRB TSPAN2 TTLL5 TWIST1 UCHL1 USP34 WNT4 YAP1 ZMIZ2 ZYX

Column: Data_Sheet_2.XLSX-ALL-Gene_Set_Seed
Caption: Supplementary Data Sheets **S2**  Statistically significant subnetworks which can be generated by upstream genes  Click here for additional data file
Genes (62): AAAS ACD AKT1 ANAPC15 AR ASCL2 ATP8A2 AURKA BIRC5 BSG CAPZA1 CCN1 CD14 CDHR5 CDK4 CDKN1A CEP55 CFL1 CIB1 CIDEC CLTC CNMD CTTN CXCR4 DCHS1 DCHS2 DLL1 DNM1 DUSP10 ENO1 HAND2 HSPA5 IFITM1 IL1R2 IRF9 KLF2 LDHA NEUROD4 NFKBIA PHEX PKM PLIN3 PRDX1 RAG2 RANBP2 RNF43 ROBO2 ROS1 SALL4 SKP2 SNAI2 SNAP25 SOD1 SOD2 SOX1 SPDEF STMN2 STXBP3 TCF3 TPM1 USP34 ZYX

Column: fgene-09-00235.nxml--Gene_symbol
Caption: Table **4**  Machine learning models based on attribute weighting models demonstrated that the developed transcriptomic signature of lactation is independent from the speciesRSU1MRPS18BPPIATAGLN2ATP5BVAMP8THTPAFTH1RPLP2LAS1LRNF126EMP3STMN1KDELR2HSPA8
Genes (31): ADSL ALPL ATP5F1B CD44 CTNNB1 EMP3 FIS1 FOLR2 FTH1 HES5 HSPA8 KDELR2 LAS1L LPL MRPS18B NDUFV2 NUCB1 PPIA PRDX1 RNF126 RPLP2 RSU1 SF1 SPNS1 STMN1 TAGLN2 THTPA TKT TNNC1 UQCRC1 VAMP8

Column: fgene-09-00235.nxml--Attribute
Genes (15): ATP5F1B EMP3 FTH1 HSPA8 KDELR2 LAS1L MRPS18B PPIA RNF126 RPLP2 RSU1 STMN1 TAGLN2 THTPA VAMP8

Column: Data_Sheet_11.XLS-RapidMiner_Data-Attribute
Caption: Supplementary Data Sheet **S11**  The number of attribute weighting algorithm for all common genes  Click here for additional data file
Genes (214): ABHD10 ABT1 ACAT2 ACTR1A ADD3 ADSL AHCY AK1 AKR1B1 ALAS2 ALPL ANXA11 AP3B1 ARHGAP29 ATP2C1 ATP5F1B ATP5MC1 ATP5MC3 AUP1 B4GALT2 BRWD1 C1D C1QB C1QBP C1S C3 CALR CAPZA2 CCDC22 CCT4 CCT5 CCT6A CD44 CLDN3 CLIC1 CLU CNOT7 COL6A2 CORO1B CSNK1A1 CTNNB1 CTSA CTSC CTSD CTSH CTSZ CXCR4 DAZAP2 DDR1 DDX5 DDX50 DDX56 DERL1 DNPEP DPP3 DRG1 DSTN EEF1B2 EEF1D EHF EIF4A1 EIF4B EIF5A ELOF1 ELOVL5 EMP3 FGD1 FIS1 FKBP4 FLNA FOLR2 FOS FTH1 FUS G6PD GAK GCLC GHITM GLT8D1 GOT2 GPAA1 GPI GPX1 GRK2 GSTP1 HDAC3 HES5 HGF HSPA8 HSPB1 ID2 IER2 IFRD2 IGFBP2 IGFBP6 IMMT JCHAIN KDELR2 LAS1L LDHA LEO1 LGTN LMNA LPL LUM MESD METAP2 MOGAT1 MRM1 MRPS18B MTCH1 MYL2 NAGK NDUFV2 NDUFV3 NEDD8 NFIA NFKBIA NOP53 NPC2 NR2F1 NR4A1 NUBP2 NUCB1 NUDCD2 NUDT2 NUMA1 OAT OGN OGT P4HA1 PDE6D PDIA5 PDLIM7 PGRMC1 PIM1 PLA2G1B PLD3 PLP2 PLXNA2 PNPLA6 POLE3 POMGNT1 POMT1 PPIA PPIB PPP2CA PPP2R1A PRDX1 PRDX2 PRDX5 PSEN2 PSMB4 PSMC4 PSMD6 PSPH RACK1 RAP1GDS1 RBFOX2 RBMS1 RHEB RHOA RNF126 RNH1 RPL10 RPL18A RPL24 RPL27 RPL3 RPL4 RPL7A RPLP2 RPN2 RPS12 RPS25 RPS28 RPS3 RSU1 RTN4 RWDD1 SCARB1 SCG5 SDAD1 SEC61A1 SF1 SFMBT1 SLC25A11 SLC35H1 SLC39A7 SMARCB1 SNW1 SP1 SPAG7 SPNS1 SPRY1 SREBF1 STMN1 TAGLN2 TEX261 THTPA TKT TNNC1 TPP1 UHRF1 UQCRC1 UQCRC2 USP11 USP12 VAMP8 VPS25 XDH YARS1 YY1 ZFP36

Column: Data_Sheet_3.XLSX-ALL-Gene_Set_Seed
Caption: **S3**  Statistically significant subnetworks which can be generated by downstream genes  Click here for additional data file
Genes (76): ACP4 AKAP1 ALDOC AMER1 APOE ATP8A2 BDNF C2 CANT1 CASP3 CDK14 CLDN4 CRYAB CSF1 DCLK1 DKK4 DLX5 DSG3 DYRK1A EBF2 EFNB2 ERP29 ESRRA F2 FBP1 FGF19 FZD6 GNL3L HDAC10 HMOX1 HSPA1A IGF1 IRF6 KAT5 LHX6 LRP1 MACF1 MAPT MECP2 MFAP5 MIF MTOR NCSTN NEU1 NMU NOTCH4 NRG1 NT5E PAK1 PIWIL1 PLAG1 POMGNT1 PPARGC1A PPIA PRKCD PRKCI PTPRD RAF1 RARB RBM3 RHAG RORC SF1 SFRP2 SIN3B SLFN12 SMARCA2 SPARC TGFB2 TKT TNFRSF9 TNIK TUBB USP6 VSIG4 ZEB2

Column: Data_Sheet_3.XLSX-Sheet1-Gene_Set_Seed
Caption: **S3**  Statistically significant subnetworks which can be generated by downstream genes  Click here for additional data file
Genes (7): ACP4 FGF19 IRF6 MAPT MTOR PIWIL1 RHAG
